Paper: PMC13683410
Gene lists read by software from the paper's tables and supplementary files (Rummagene). Names were converted to human gene symbols, whatever the organism studied; row order is not kept.

Column: 41419_2026_9127_MOESM1_ESM.docx-0-NCOA5
Genes (6): CCNB1, FGF22, GAPDH, TAF15, ZCCHC3, ZNF326
